Paper: PMC4787796
Source: Rummagene, which extracts columns of genes from supplementary tables. Genes are given as human symbols even where the study used another organism, and not in the table's order.

Column: gkv803.nxml--TF
Caption: LARVA identified 2054 out of the 5 710 954 binding sites as highly recurrent (0.0**3**)  The top transcription factor binding sites (TFBSs) from LARVA's analysis of our 760 cancer genomes datasetCTCFRAD21MAFKCEBPBSPI1STAT3NR2C2NFKB1MYCSMC3MAXJUNDBCL3EP300FOXA1TFP.WRNIP1
Genes (15): BCL3, CEBPB, CTCF, EP300, FOXA1, JUND, MAFK, MAX, MYC, NFKB1, NR2C2, RAD21, SMC3, SPI1, STAT3
